Paper: PMC13709793
Gene lists read by software from the paper's tables and supplementary files (Rummagene). Names were converted to human gene symbols, whatever the organism studied; row order is not kept.

Column: v1.xml-Table_1-Genes
Genes (7): CYP19A1, NMBR, BAX, HSD3B1, PCNA, CYP11A1, STAR
